Paper: PMC9650800
Gene lists read by software from the paper's tables and supplementary files (Rummagene). Names were converted to human gene symbols, whatever the organism studied; row order is not kept.

Column: 12862_2022_Article_2088.nxml--Gene; 12862_2022_Article_2088.nxml--Gene_Ensembl_ID
Caption: In mammals, the interferon regulatory factors (IRFs), which include nine family members (Table **1**)  Positive selection tests in nine IRFs genes and the Val129 site of human IRF9 detected to be under positive selection by the Branch-site model in PAMLENSG00000125347ENSG00000168310ENSG00000126456ENSG00000137265ENSG00000128604ENSG00000117595ENSG00000185507ENSG00000140968ENSG00000213928
Genes (9): IRF4 IRF6 IRF5 IRF7 IRF2 IRF1 IRF9 IRF3 IRF8
